Gene lists read by software from the paper's tables and supplementary files (Rummagene). Names were converted to human gene symbols, whatever the organism studied; row order is not kept.

Genes (5): CUL1 CUL2 CUL3 CUL5 CUL7
Column: v1.xml-Table_1-Cullin

Paper: PMC2858918
